Paper: PMC8117288
Gene lists read by software from the paper's tables and supplementary files (Rummagene). Names were converted to human gene symbols, whatever the organism studied; row order is not kept.

Column: 13578_2021_560_MOESM12_ESM.xls-Supplementary_Table_4-TF-Cistrome
Caption: found to be a key downstream transcription factor for miR-182 (Fig. 4b, Additional file **12**)  Additional file 12: Table S4. Downstream genes of miR-182 identified from the mirDIP database
Genes (5): EPO, EPOP, INTS11, NSD2, SAP30

Column: 13578_2021_560_MOESM12_ESM.xls-Supplementary_Table_4-mirDIP_TF-Cistrome
Caption: found to be a key downstream transcription factor for miR-182 (Fig. 4b, Additional file **12**)  Additional file 12: Table S4. Downstream genes of miR-182 identified from the mirDIP database
Genes (312): ADNP, AFF4, AR, ARID3A, ARNT, ASCL1, ASH2L, ATF1, ATF2, ATF3, ATF4, ATF7, BACH1, BACH2, BATF, BCL11A, BCL3, BCL6, BDP1, BHLHE40, BMAL1, BMI1, BRCA1, BRD1, BRD2, BRD3, BRD4, BRF1, BRF2, CBFB, CBX2, CBX3, CBX5, CBX7, CBX8, CDK2, CDK7, CDK8, CDK9, CDX2, CEBPA, CEBPB, CENPA, CHD1, CHD2, CHD7, CHD8, CIITA, CREBBP, CTNNB1, CUX1, DNMT1, DNMT3A, DYRK1A, E2F1, E2F3, E2F4, E2F6, E2F7, EBF1, EED, EGR1, EHF, EHMT2, ELF1, ELF5, ELK1, ELK4, ELL2, EMX1, EOMES, EP400, EPAS1, ERCC6, ERG, ESR1, ESRRA, ETS1, ETV1, EZH1, EZH2, FLI1, FOS, FOSL1, FOSL2, FOXA1, FOXA2, FOXK1, FOXM1, FOXO1, FOXO3, FOXP1, FOXP2, FOXP3, GABPA, GATA2, GATA3, GATA4, GATA6, GATAD1, GREB1, GRHL2, GTF2B, GTF2F1, GTF2I, H2AX, HCFC1, HDAC1, HDAC2, HDAC3, HDAC6, HEY1, HIF1A, HIRA, HNF1B, HNF4A, HNF4G, HOXA9, HOXB13, HOXB7, HOXC11, HOXC9, HSF1, HSF2, IKZF1, IRF1, IRF3, IRF4, IRF5, JARID2, JMJD1C, JMJD6, JUN, JUNB, JUND, KAT2B, KAT5, KDM1A, KDM2B, KDM3A, KDM4C, KDM5A, KDM5B, KDM5C, KDM6B, KLF11, KLF4, KLF5, LEF1, LHX2, LIN9, LMNA, LMNB1, LMO2, LYL1, MAF, MAFF, MAFK, MAX, MAZ, MBD2, MBD3, MECP2, MED12, MEF2A, MEF2B, MEF2C, MEIS1, MITF, MXI1, MYB, MYBL2, MYC, MYH11, NANOG, NCAPG, NCOR2, NFATC1, NFE2, NFIC, NFYA, NFYB, NIPBL, NOTCH1, NR1H2, NR2C2, NR2F1, NR2F2, NR3C1, NR4A1, NR5A2, NRF1, OGT, PAF1, PAX3, PAX5, PAX6, PBX1, PBX3, PDX1, PHF8, PIAS1, PML, POLR2B, POLR3A, POLR3D, POLR3G, POU2F1, POU5F1, PPARD, PPARG, PRDM1, PRKDC, RAG1, RARA, RARG, RB1, RBBP5, RBL2, RBP2, RBPJ, RCOR1, RELA, RFX2, RFX5, RING1, RNF2, RUNX1, RUNX1T1, RXRA, RXRG, RYBP, SALL4, SCML2, SETDB1, SF1, SFMBT1, SFPQ, SIN3A, SIRT6, SIX5, SMAD1, SMAD2, SMAD3, SMAD4, SMARCA4, SMARCB1, SMARCC1, SMARCC2, SMC1A, SMC3, SNAI2, SNAPC2, SNAPC4, SOX17, SOX2, SOX4, SOX9, SP2, SPDEF, SPIB, SRC, SREBF1, SREBF2, SRF, SSRP1, STAT1, STAT2, STAT3, STAT4, STAT5A, STAT5B, STAT6, SUMO1, SUMO2, SUPT5H, TAF1, TAL1, TAT, TBL1XR1, TBP, TCF12, TCF21, TCF7, TCF7L1, TCF7L2, TEAD1, TEAD4, TERF1, TERF2, TET2, TFAP2A, TFAP2C, THAP11, TP53, TP63, TP73, TRIM28, TTF2, UBTF, USF1, USF2, VDR, VEZF1, WDR5, WWTR1, XBP1, XRN2, YAP1, YY1, ZBTB17, ZBTB33

Column: 13578_2021_560_MOESM12_ESM.xls-Supplementary_Table_4-mirDIP_GSE64913
Caption: found to be a key downstream transcription factor for miR-182 (Fig. 4b, Additional file **12**)  Additional file 12: Table S4. Downstream genes of miR-182 identified from the mirDIP database
Genes (23): BEX5, BPIFA1, C3, CCL5, CEACAM5, CST1, CXCR2, EGR3, FGFBP1, FKBP5, FOSB, GRP, HBB, KCNA1, KRT23, KRT6A, PHACTR3, PIP, S100A8, SCGB3A1, SERPINB11, SERPINB2, SHISA2

Column: 13578_2021_560_MOESM10_ESM.xlsx-Supplementary_Table_2-TF
Caption: the Global Initiative for Asthma was identified. It comprised of 5 normal samples and **10**  Additional file 10: Table S2. Human transcription factors retrieved from the Cistrome database
Genes (313): ADNP, AFF4, AR, ARID3A, ARNT, ASCL1, ASH2L, ATF1, ATF2, ATF3, ATF4, ATF7, BACH1, BACH2, BATF, BCL11A, BCL3, BCL6, BDP1, BHLHE40, BMAL1, BMI1, BRCA1, BRD1, BRD2, BRD3, BRD4, BRF1, BRF2, CBFB, CBX2, CBX3, CBX5, CBX7, CBX8, CDK2, CDK7, CDK8, CDK9, CDX2, CEBPA, CEBPB, CENPA, CHD1, CHD2, CHD7, CHD8, CIITA, CREBBP, CTNNB1, CUX1, DNMT1, DNMT3A, DYRK1A, E2F1, E2F3, E2F4, E2F6, E2F7, EBF1, EED, EGR1, EGR2, EHF, EHMT2, ELF1, ELF5, ELK1, ELK4, ELL2, EMX1, EOMES, EP400, EPAS1, EPO, EPOP, ERCC6, ERG, ESR1, ESRRA, ETS1, ETV1, EZH1, EZH2, FLI1, FOS, FOSL1, FOSL2, FOXA1, FOXA2, FOXK1, FOXM1, FOXO1, FOXO3, FOXP1, FOXP2, FOXP3, GABPA, GATA2, GATA3, GATA4, GATA6, GATAD1, GREB1, GRHL2, GTF2B, GTF2F1, GTF2I, HCFC1, HDAC1, HDAC2, HDAC3, HDAC6, HEY1, HIF1A, HIRA, HNF1B, HNF4A, HNF4G, HOXA9, HOXB13, HOXB7, HOXC11, HOXC9, HSF1, HSF2, IKZF1, INTS11, IRF1, IRF3, IRF4, IRF5, JARID2, JMJD1C, JMJD6, JUN, JUNB, JUND, KAT2B, KAT5, KDM1A, KDM2B, KDM3A, KDM4C, KDM5A, KDM5B, KDM5C, KDM6B, KLF11, KLF4, KLF5, LEF1, LHX2, LIN9, LMNA, LMNB1, LMO2, LYL1, MAF, MAFF, MAFK, MAX, MAZ, MBD2, MBD3, MECP2, MED12, MEF2A, MEF2B, MEF2C, MEIS1, MITF, MXI1, MYB, MYBL2, MYC, MYH11, NANOG, NCAPG, NCOR2, NFATC1, NFE2, NFIC, NFYA, NFYB, NIPBL, NR1H2, NR2C2, NR2F1, NR2F2, NR3C1, NR4A1, NR5A2, NRF1, NSD2, OGT, PAF1, PAX3, PAX5, PAX6, PBX1, PBX3, PDX1, PHF8, PIAS1, PML, POLR2B, POLR3A, POLR3D, POLR3G, POU2F1, POU5F1, PPARD, PPARG, PRDM1, PRKDC, RAG1, RARA, RARG, RB1, RBBP5, RBL2, RBP2, RBPJ, RCOR1, RELA, RFX2, RFX5, RING1, RNF2, RUNX1, RXRA, RXRG, RYBP, SALL4, SAP30, SCML2, SETDB1, SF1, SFMBT1, SFPQ, SIN3A, SIRT6, SIX5, SMAD1, SMAD2, SMAD3, SMAD4, SMARCA4, SMARCB1, SMARCC1, SMARCC2, SMC1A, SMC3, SNAI2, SNAPC2, SNAPC4, SOX17, SOX2, SOX4, SOX9, SP2, SPDEF, SPIB, SRC, SREBF1, SREBF2, SRF, SSRP1, STAT1, STAT2, STAT3, STAT4, STAT5A, STAT5B, STAT6, SUMO1, SUMO2, SUPT5H, TAF1, TAL1, TAT, TBL1XR1, TBP, TCF12, TCF21, TCF7, TCF7L1, TCF7L2, TEAD1, TEAD4, TERF1, TERF2, TET2, TFAP2A, TFAP2C, THAP11, TP53, TP63, TP73, TRIM28, TTF2, UBTF, USF2, VDR, VEZF1, WDR5, WWTR1, XBP1, XRN2, YY1, ZBTB17, ZBTB33

Column: 13578_2021_560_MOESM10_ESM.xlsx-Supplementary_Table_2-GSE27876
Caption: the Global Initiative for Asthma was identified. It comprised of 5 normal samples and **10**  Additional file 10: Table S2. Human transcription factors retrieved from the Cistrome database
Genes (265): AADAC, ABCA6, ABCD1, ADAMTS19, ADGRF5, ADORA2B, ADPRH, AGBL1, AKR1B10, ANGPTL6, ANKRD30BL, ANO5, ANXA8L1, APOL5, AQP7, ARMCX5, ARPP21, ART4, ATP6V1G3, AURKB, AVPR1B, B3GALT1, BDKRB2, BMP15, BMP2, BTBD16, BTBD19, C16orf78, C2orf80, C4orf46, C6orf118, C9, CABLES1, CADPS, CALML5, CALY, CAP2, CCDC196, CCDC87, CCKBR, CCR4, CDH17, CDH26, CDKL3, CEACAM7, CHRM4, CIMAP1A, CIMAP2, CKLF-CMTM1, CLDN16, CNKSR2, CNNM1, COL15A1, COMMD2, COX7B2, CPE, CRISP2, CSK, CST11, CTSV, CTTNBP2NL, CUEDC1, CYYR1, DCST2, DDX54, DEFB127, DIO1, DKK2, DLGAP1, DLK1, DNAI1, DNM2, DSCAM, DUOXA1, DYDC1, DYNC2H1, EFR3B, EGFLAM, ELAVL2, ESX1, EVPLL, EYA1, F8, FAAP20, FABP2, FAM110C, FAM131C, FAM133A, FATE1, FBXO27, FGFR2, FIGN, FILIP1L, FOXF1, FPR3, FRMPD4, FSD1L, GABRA1, GAD2, GAGE7, GALNT14, GDPD4, GJA8, GLYR1, GPHB5, GPR19, GPR50, GRP, HEPACAM2, HOMER2, HSF2BP, HSPB9, HTR2A, HTR3C, IFNA21, IFNB1, IFNL3, IFT140, IKZF4, IL1A, IL36R, INO80B, INS, INSL6, ITPKC, JAKMIP3, JAM2, KCNJ6, KCNK18, KCNV2, KLHL30, KLHL32, KLK5, KLK6, KLK7, KRT33B, KRT6B, LAMB2, LARP6, LCE3D, LCN1, LDLRAD1, LEFTY1, LONP1, LRGUK, LRRC32, LRRC43, LUZP4, MEIS2, MIOX, MISP, MOCS1, MOG, MRAP2, NATD1, NCDN, NIM1K, NKPD1, NKX2-1, NLRP13, NLRP7, NMBR, NOS1AP, NT5C, NTN3, OR10R2, OR6A2, OR7E24, OSR2, OTOGL, OXCT2, P2RX3, PAK5, PALM2AKAP2, PCSK1, PIEZO1, PLD3, PLEKHG4B, PLEKHG7, PLLP, PNLDC1, POLE, POTEG, PPP1R16A, PPP1R1A, PPP1R35, PRAMEF2, PRKAB1, PRKRA, PROKR2, PTPRG, PTPRN, RBMY1B, REEP1, REN, REXO1, RGL3, RHOB, RHOXF2B, RNASE11, RPS6KA6, RRP9, SCTR, SDHC, SELENOM, SEMA3F, SERPINA12, SGF29, SH3PXD2A, SHC3, SLC35F1, SLC49A3, SLC6A14, SLC9C2, SLCO5A1, SMAD6, SORBS1, SPATA22, SPATA25, SPOCK3, SPP1, SRY, SSX2, STAG1, STATH, STK33, SULF1, TAGLN3, TBC1D21, TBCC, TBX2, TCEA2, TEAD2, TFDP3, TGFB1, TGFB1I1, TH, TMEM202, TPGS1, TREX2, TRIM17, TRPC4AP, TSSK1B, TUBGCP4, UAP1L1, UMOD, USP21, USP5, USP51, UVSSA, VPREB1, VPREB3, VSNL1, WDR87, WFDC13, WFDC6, YBEY, YIPF7, ZBED2, ZFP28, ZNF121, ZNF250, ZNF416, ZNF532, ZNF804A

Column: 13578_2021_560_MOESM10_ESM.xlsx-Supplementary_Table_2-TF_GSE27876; 13578_2021_Article_560.nxml--Gene
Caption: the Global Initiative for Asthma was identified. It comprised of 5 normal samples and **10**  Additional file 10: Table S2. Human transcription factors retrieved from the Cistrome database
Genes (5): H2AX, NOTCH1, RUNX1T1, USF1, YAP1
